Gene lists read by software from the paper's tables and supplementary files (Rummagene). Names were converted to human gene symbols, whatever the organism studied; row order is not kept.

Genes (6): ANGPT2 CDH11 GAPDH HIF1AN KPNA1 PLCB1
Column: 13287_2019_1388_MOESM1_ESM.docx-1-Unnamed_0
Caption: Department of Gynecology of Zhujiang Hospital (Guangzhou, People’s Republic of China) between 2006 and 20**1**  Table S1. Descriptive characteristics of patients with endometriosis. Table S2. Detailed primer sequences in the study. Table S3. The antibodies used in western blot. Table S4. Expression of miR-205-5p and ANGPT2 in endometriosis, related to Figure 6. (DOCX 20 kb)

Paper: PMC6757391
